Paper: PMC12261303
Source: Rummagene, which extracts columns of genes from supplementary tables. Genes are given as human symbols even where the study used another organism, and not in the table's order.

Column: v1.xml-Table_1-Gene
Genes (12): BRAF, AXIN1, ARID1A, EGFR, KEAP1, ARID2, TP53, NFE2L2, PTEN, CTNNB1, TTN, PIK3CA
